Paper: PMC4878064
Gene lists read by software from the paper's tables and supplementary files (Rummagene). Names were converted to human gene symbols, whatever the organism studied; row order is not kept.

Column: 13195_2016_186_MOESM2_ESM.xls-Sheet1-Additional_Table_2_PolymiRTSs_and_the_corresponding_target_genes_and_miRNAs_identified_in_silico
Genes (40): TAP2, MS4A2, TRPM7, RTF2, DHX33, WDR18, HLA-DRB5, CHRNA2, AP2A2, APOBEC2, MTCH2, STAG3, HLA-DOB, AURKA, SNX1, ABCA7, FERMT2, HLA-DQB1, CSTF1, C1QBP, PCLAF, CR2, TREM1, SLC25A11, NUP160, TREML2, SLC24A4, RPAIN, ACP2, PSMC6, SQSTM1, HLA-DQA1, TREML4, TRIM4, MS4A6A, HLA-DRB1, SCARA3, POLR2L, BRD2, SFRP4
